Paper: PMC9640723 (part 2 of 9)
Gene lists read by software from the paper's tables and supplementary files (Rummagene). Names were converted to human gene symbols, whatever the organism studied; row order is not kept.

Column: 41467_2022_34523_MOESM11_ESM.xlsx-Primaries_del_genes_conf_90-16q21
Caption: by tumor type (Fig. 2c, d; Supplementary Figs. 4f, g and 5a–d; Supplementary Data **9**)  Dataset 9
Genes (78): THAP11, DYNC1LI2, AGRP, NAE1, CTRL, LCAT, B3GNT9, RANBP10, DPEP2, PRMT7, SLC7A6OS, GFOD2, ESRP2, RRAD, NFATC3, KCTD19, CES2, CBFB, ENKD1, CMTM1, E2F4, FHOD1, TRADD, CMTM3, PARD6A, ZDHHC1, CIAO2B, PHAF1, PSKH1, CA7, CDH5, FBXL8, CDH8, ELMO3, CES3, CTCF, CES4A, DUS2, DDX28, BEAN1, CKLF-CMTM1, SLC7A6, TERB1, LRRC36, NRN1L, CDH3, DPEP3, EXOC3L1, MATCAP1, CDH16, NOL3, ATP6V0D1, CMTM4, HSD11B2, SMPD3, PSMB10, PDP2, C16orf86, ZFP90, ACD, CKLF, PLA2G15, SLC12A4, CDH1, TSNAXIP1, CDH11, CMTM2, TK2, CENPT, HSF4, EDC4, TPPP3, TMEM208, NUTF2, SLC9A5, PLEKHG4, CARMIL2, RIPOR1

Column: 41467_2022_34523_MOESM11_ESM.xlsx-Primaries_del_genes_conf_90-3p24_3; 41467_2022_34523_MOESM11_ESM.xlsx-Ovary_del_genes_conf_90-3p25_1
Caption: by tumor type (Fig. 2c, d; Supplementary Figs. 4f, g and 5a–d; Supplementary Data **9**)  Dataset 9
Genes (115): GHRL, SRGAP3, CNTN4, FAM194C, MKRN2, EDEM1, KAT2B, SETD5, VGLL4, FGD5, ARPC4-TTLL3, SUMF1, GRIP2, HACL1, CRBN, RPL32, ARL8B, PPARG, IL5RA, RARB, BRPF1, LHFPL4, NR1D2, LRRN1, MRPS25, ATG7, TATDN2, SLC6A6, NGLY1, TAMM41, RAF1, RAD18, LMCD1, KCNH8, IRAK2, TBC1D5, NR2C2, BRK1, BTD, WNT7A, SATB1, RAB5A, NKIRAS1, JAGN1, CAPN7, CAMK1, CHCHD4, DPH3, LRRC3B, EAF1, SLC6A11, ITPR1, UBE2E1, ATP2B2, CPNE9, HRH1, FANCD2, FANCD2OS, SGO1, OGG1, TOP2B, IQSEC1, ZNF385D, TMEM43, RPUSD3, RPL15, TRNT1, XPC, CIDEC, SSUH2, CNTN6, GRM7, CRELD1, IL17RC, IL17RE, COLQ, SETMAR, RFTN1, PP2D1, VHL, OXNAD1, PRRT3, DAZL, TTLL3, THRB, SYN2, TADA3, CAND2, NUP210, SEC13, CCDC174, ARPC4, SH3BP5, ANKRD28, TIMP4, TMEM40, METTL6, OXTR, CAV3, GALNT15, EMC3, CHL1, HDAC11, EFHB, LSM3, OXSM, FBLN2, RBSN, MTMR14, PLCL2, TSEN2, UBE2E2, THUMPD3, SLC6A1, BHLHE40

Column: 41467_2022_34523_MOESM11_ESM.xlsx-Primaries_del_genes_conf_90-1p36_32
Caption: by tumor type (Fig. 2c, d; Supplementary Figs. 4f, g and 5a–d; Supplementary Data **9**)  Dataset 9
Genes (58): HES2, PRXL2B, NADK, PHF13, HES3, MMP23B, TMEM52, GABRD, SKI, GPR153, TNFRSF14, PRDM16, CDK11B, CDK11A, CCDC27, SLC35E2B, TNFRSF25, ZBTB48, FAAP20, CFAP74, PANK4, CHD5, TP73, MORN1, GNB1, PLEKHG5, ICMT, ACTRT2, ESPN, DFFB, DNAJC11, TPRG1L, ARHGEF16, MMEL1, THAP3, NOL9, CALML6, PEX10, NPHP4, RPL22, RNF207, MEGF6, WRAP73, CAMTA1, HES5, CEP104, TAS1R1, C1orf174, RER1, LRRC47, AJAP1, KLHL21, MIB2, TTC34, PRKCZ, PLCH2, KCNAB2, ACOT7

Column: 41467_2022_34523_MOESM11_ESM.xlsx-Primaries_del_genes_conf_90-21q22_3
Caption: by tumor type (Fig. 2c, d; Supplementary Figs. 4f, g and 5a–d; Supplementary Data **9**)  Dataset 9
Genes (21): KRTAP10-6, KRTAP12-1, KRTAP10-4, KRTAP10-11, KRTAP12-4, KRTAP10-7, KRTAP10-9, KRTAP12-3, KRTAP10-10, KRTAP12-2, TSPEAR, KRTAP10-2, KRTAP10-1, SUMO3, KRTAP10-12, KRTAP10-3, KRTAP10-8, KRTAP10-5, TRPM2, UBE2G2, LRRC3

Column: 41467_2022_34523_MOESM11_ESM.xlsx-Primaries_del_genes_conf_90-4p16_3
Caption: by tumor type (Fig. 2c, d; Supplementary Figs. 4f, g and 5a–d; Supplementary Data **9**)  Dataset 9
Genes (52): PDE6B, GAK, ZNF721, HGFAC, TNIP2, SLC49A3, ZNF141, PCGF3, CTBP1, FGFR3, FGFRL1, NSD2, LRPAP1, MXD4, MAEA, SLC75A1, MYL5, TACC3, SLC26A1, ADRA2C, CPLX1, HAUS3, RGS12, IDUA, ATP5ME, LETM1, SPON2, ZNF732, NOP14, TMEM175, NICOL1, ADD1, UVSSA, HTT, SLBP, PIGG, ASPNAT, ZNF595, MSANTD1, SH3BP2, DOK7, RNF212, GRK4, TMEM129, POLN, FAM193A, NELFA, DGKQ, ZFYVE28, FAM53A, ZNF718, RNF4

Column: 41467_2022_34523_MOESM11_ESM.xlsx-Primaries_del_genes_conf_90-8p23_2; 41467_2022_34523_MOESM11_ESM.xlsx-Recurrence_del_genes_conf_90-8p23_3; 41467_2022_34523_MOESM11_ESM.xlsx-Ovary_del_genes_conf_90-8p23_2
Caption: by tumor type (Fig. 2c, d; Supplementary Figs. 4f, g and 5a–d; Supplementary Data **9**)  Dataset 9
Genes (11): ZNF596, KBTBD11, MYOM2, ARHGEF10, DLGAP2, TDRP, ERICH1, CSMD1, OR4F21, FBXO25, CLN8

Column: 41467_2022_34523_MOESM11_ESM.xlsx-Primaries_del_genes_conf_90-5p15_33
Caption: by tumor type (Fig. 2c, d; Supplementary Figs. 4f, g and 5a–d; Supplementary Data **9**)  Dataset 9
Genes (27): NKD2, MRPL36, PDCD6, TERT, NDUFS6, SLC9A3, SLC12A7, TRIP13, IRX4, SLC6A3, CLPTM1L, LRRC14B, CCDC127, BRD9, SLC6A19, LPCAT1, ZDHHC11, SDHA, AHRR, SLC6A18, CEP72, TPPP, EXOC3, PLEKHG4B, ADAMTS16, IRX2, IRX1

Column: 41467_2022_34523_MOESM11_ESM.xlsx-Primaries_del_genes_conf_90-7p11_2
Caption: by tumor type (Fig. 2c, d; Supplementary Figs. 4f, g and 5a–d; Supplementary Data **9**)  Dataset 9
Genes (15): POM121L12, SEC61G, MRPS17, NIPSNAP2, CHCHD2, LANCL2, PHKG1, VOPP1, VSTM2A, PSPH, EGFR, CCT6A, COBL, ZNF713, SUMF2

Column: 41467_2022_34523_MOESM11_ESM.xlsx-Primaries_del_genes_conf_90-10q11_23
Caption: by tumor type (Fig. 2c, d; Supplementary Figs. 4f, g and 5a–d; Supplementary Data **9**)  Dataset 9
Genes (56): HNRNPF, ZNF487, TMEM273, SLC18A3, ZNF485, AGAP9, PTPN20, CSGALNACT2, AGAP6, ZNF33B, FAM25G, RET, FXYD4, ZNF22, OGDHL, DEPP1, TIMM23, C10orf53, ALOX5, SYT15, LRRC18, ZNF488, ANXA8, WDFY4, ANTXRL, RASSF4, PARG, FAM170B, FAM25C, DRGX, BMS1, VSTM4, WASHC2A, CXCL12, ARHGAP22, OR13A1, RBP3, AGAP4, TMEM72, ERCC6, ANXA8L1, MSMB, ZNF239, GPRIN2, MAPK8, GDF10, C10orf71, GDF2, ZFAND4, NCOA4, ZNF32, RASGEF1A, WASHC2C, CHAT, FRMPD2, PGBD3

Column: 41467_2022_34523_MOESM11_ESM.xlsx-Primaries_del_genes_conf_90-10q24_1
Caption: by tumor type (Fig. 2c, d; Supplementary Figs. 4f, g and 5a–d; Supplementary Data **9**)  Dataset 9
Genes (184): CH25H, UBTD1, ARMH3, CYP26C1, PYROXD2, NRG3, ENTPD1, LDB3, BTRC, RNLS, LIPJ, ALDH18A1, SLIT1, FFAR4, IFIT1B, CEP55, C10orf95, LCOR, PDLIM1, MRPL43, HTR7, CCSER2, SFTPA1, ACTR1A, SLC35G1, SEC31B, PKD2L1, GLUD1, BTAF1, SCD, EXOC6, R3HCC1L, LGI1, ENTPD7, KAZALD1, CPN1, DPCD, NDUFB8, FAM25A, PDE6C, PAX2, PDZD7, ANKRD2, NFKB2, LDB1, WAPL, IFIT2, DNMBP, MINPP1, CUTC, PLCE1, HOGA1, LRIT1, LRIT2, SFTPD, RBP4, CHUK, SLC16A12, ABCC2, FBXW4, KLLN, SLC25A28, HIF1AN, PPRC1, SFXN3, PLAC9, PCGF5, FGFBP3, KIF11, GOT1, COX15, PI4K2A, FBXL15, GHITM, FGF8, TLL2, FRAT1, LZTS2, BLOC1S2, OPN4, CRTAC1, BLNK, ANXA11, PITX3, GRID1, NPM3, PIK3AP1, HECTD2, SHLD2, FRA10AC1, NUTM2D, CPEB3, SH2D4B, LIPA, CUEDC2, SUFU, PRXL2A, DYDC2, TCTN3, FRAT2, CNNM1, DNTT, AVPI1, MAT1A, HPS1, STAMBPL1, TM9SF3, FAS, LOXL4, NOC3L, IDE, SNCG, GBF1, PPP1R3C, NOLC1, WNT8B, ANKRD22, CDHR1, CYP2C18, KIF20B, MMS19, LIPN, ACTA2, LIPM, ADIRF, CCNJ, LIPK, HPS6, PTEN, RPP30, TNKS2, NKX2-3, TBC1D12, ARHGAP19, PSD, CWF19L1, DYDC1, MMRN2, SLF2, OGA, SEMA4G, POLL, MORN4, IFIT3, KCNIP2, OPALIN, CYP26A1, MYOF, BMPR1A, LBX1, CYP2C8, TLX1, PAPSS2, CYP2C9, ACSM6, ANKRD1, SLC68A1, HHEX, EXOSC1, ZDHHC16, RGR, HPSE2, IFIT5, TSPAN14, CC2D2B, GPR15LG, ERLIN1, PGAM1, SFRP5, LIPF, C10orf62, HELLS, MARVELD1, ZFYVE27, NUTM2A, ELOVL3, GOLGA7B, CYP2C19, ATAD1, SORBS1, ZNF518A, RRP12, PANK1, IFIT1

Column: 41467_2022_34523_MOESM11_ESM.xlsx-Primaries_del_genes_conf_90-12q24_33
Caption: by tumor type (Fig. 2c, d; Supplementary Figs. 4f, g and 5a–d; Supplementary Data **9**)  Dataset 9
Genes (318): BLTP3B, TMED2, KDM2B, CHFR, PHETA1, VSIG10, SCYL2, P2RX2, ALKBH2, ZNF605, WSCD2, EIF2B1, RPL6, HPD, UBE3B, CRY1, NUAK1, RLIG1, NTN4, HAL, RNF10, DDX51, DEPDC4, ATP6V0A2, RIMBP2, SELPLG, MPHOSPH9, MYL2, CCDC60, LHX5, ACAD10, DRC10, RNF34, C12orf76, DCN, GLT1D1, FBXO21, IGF1, PIWIL1, NFYB, UBC, SOCS2, PLBD2, AMDHD1, EEA1, MMP17, ZNF84, PLEKHG7, CCDC63, CCDC62, P2RX4, BCL7A, SPIC, TRIAP1, TMEM119, TCP11L2, ZNF26, FICD, OASL, HNF1A, GLT8D2, BICDL1, NOC4L, RNFT2, MAPKAPK5, ASCL1, KMT5A, COX6A1, COQ5, BTG1, PRKAB1, APPL2, RAB35, ZCCHC8, PARPBP, RIC8B, USP44, ORAI1, SETD1B, ACADS, TBX3, TMTC3, PGAM5, ALDH1L2, SPPL3, GCN1, MAP1LC3B2, DDX55, SDS, CEP83, UNG, TMEM132D, TBX5, NUP37, NR1H4, CABP1, RSRC2, KSR2, SLC8B1, PLA2G1B, MLXIP, LUM, ZC3H11D, NAA25, NOPCHAP1, PLXNC1, CDK2AP1, MTERF2, CCDC92, CEP290, HCAR1, MSI1, BRI3BP, GPN3, ZNF140, METAP2, FBRSL1, CHST11, SNRPF, NCOR2, RPH3A, TMEM132C, ACTR6, TMEM132B, WASHC3, MTRFR, TPCN1, ABCB9, SRSF9, CUX2, SLC25A3, NT5DC3, MVK, GLTP, KCTD10, SIRT4, OAS2, SVOP, HRK, ATXN2, NUDT4, DRAM1, DYNLL1, SLC15A4, PPP1CC, C12orf42, HCAR3, AACS, PWP1, SLC41A2, TMEM233, C12orf43, HSPB8, GALNT9, UBE2N, RFLNA, FAM222A, EID3, MMAB, KITLG, NDUFA12, GOLGA3, GALNT4, IKBIP, ARL1, POC1B, SUDS3, DHX37, GARIN6, NR2C1, PRDM4, POLR3B, UNC119B, HECTD4, ACACB, UQCC6, CFAP251, ULK1, MYBPC1, CCER1, TAOK3, TRAFD1, PTPN11, HCAR2, ZNF268, UTP20, PITPNM2, RAN, SART3, OAS1, WSB2, SLC5A8, ATP2A2, EPYC, ARPC3, B3GNT4, RBM19, ZNF10, KERA, IL31, ZNF664, ELK3, SFSWAP, MORN3, POC1B-GALNT4, TESC, C12orf75, NOS1, CAMKK2, SPRING1, GAS2L3, FAM216A, RFX4, STX2, WASHC4, SYCP3, DIABLO, GATC, FOXN4, FBXW8, ADGRD1, HSP90B1, POP5, TCHP, LRRC43, APAF1, KNTC1, TCTN2, PXMP2, MLEC, SBNO1, TDG, HCFC2, ARL6IP4, OAS3, ALDH2, VEZT, GNPTAB, RITA1, SH2B3, GIT2, CDK17, RFC5, TMPO, CRADD, RILPL2, TXNRD1, RAD9B, ANKS1B, RASAL1, MYO1H, PSMD9, ISCU, OGFOD2, TCTN1, USP30, SLC17A8, SRRM4, ANKLE2, TMEM263, FGD6, ANKRD13A, DTX1, RILPL1, RHOF, CIT, P2RX7, DAO, VPS33A, RPLP0, IFT81, LTA4H, PPTC7, EP400, HIP1R, CKAP4, ABTB3, MED13L, DENR, FZD10, SDSL, DUSP6, NUDT4B, CORO1C, ANAPC5, SNRNP35, PXN, CHPT1, PEBP1, POLE, ASCL4, SCARB1, TMCC3, ANO4, ANAPC7, CCDC38, VPS29, CMKLR1, SSH1, GTF2H3, CFAP73, ATP2B1, PUS1, DDX54, DNAH10, TRPV4, TMEM120B, PAH, BRAP, CLIP1, TMEM116, ERP29, STAB2, HVCN1, VPS37B, MRPL42, NEDD1, PMCH

Column: 41467_2022_34523_MOESM11_ESM.xlsx-Primaries_del_genes_conf_90-1q44
Caption: by tumor type (Fig. 2c, d; Supplementary Figs. 4f, g and 5a–d; Supplementary Data **9**)  Dataset 9
Genes (11): OR2T27, OR2T34, OR2T5, OR14I1, OR2T11, OR2T3, OR2T35, OR2T2, OR2T29, OR2G6, OR2T10

Column: 41467_2022_34523_MOESM11_ESM.xlsx-Primaries_del_genes_conf_90-2q14_1
Caption: by tumor type (Fig. 2c, d; Supplementary Figs. 4f, g and 5a–d; Supplementary Data **9**)  Dataset 9
Genes (1181): IWS1, TEX44, EIF4E2, SPP2, MAP3K2, TBR1, CD8A, DAPL1, RHBDD1, SCN7A, ABI2, CSRNP3, UGT1A1, PRKAG3, CYRIA, ACOXL, ASB18, ZNG1B, EPAS1, TIA1, FARP2, KCNJ13, B3GNT7, TP53I3, CAPN10, TTL, SH2D6, BOK, UBXN4, SULT1C3, OSR1, SLC40A1, GULP1, MAL, DGUOK, RGPD3, THNSL2, MPV17, ATP6V1B1, DPP10, PLGLB1, MOB1A, MTHFD2, PRADC1, CYS1, CALM2, ANKZF1, PKP4, PECR, PRPF40A, LIPT1, WDFY1, SPTBN1, IGFBP5, ADI1, SMC6, STEAP3, DYSF, WDR54, TMEM131, B3GNT2, PREPL, STON1, NDUFS1, PRKD3, KCNG3, DNAH6, YPEL5, RTN4, STK36, GRHL1, PLEKHA3, TTC31, AMER3, ITGA4, STAT4, CCDC138, ID2, DUSP28, MAB21L4, KIF1A, FABP1, COMMD1, EPC2, GKN2, COX5B, TGOLN2, TYW5, PLEK, YWHAQ, KLHL29, BARD1, PPIG, CIMIP2C, SNORC, ARHGEF33, ZFAND2B, SCG2, EIF2B4, NT5C1B, CCDC93, TRIM54, TRIM43B, SDC1, SP3, SPATS2L, IFT54, AQP12B, G6PC2, STAT1, TSLIG2, ALPP, UXS1, BCS1L, NAB1, TMEM182, CUL3, PFN4, MERTK, SMYD5, VAMP8, LBH, LBX2, PAX8, NEU2, EPHA4, CHN1, DCTN1, MTERF4, OST4, SULT1C2, SCN3A, ASIC4, FAM117B, PLCD4, RAB6C, TBC1D8, NEURL3, DRC1, SESTD1, TANK, PDE1A, FER1L5, SPEG, DLX2, NTSR2, ARHGEF4, PCGF1, ARID5A, CAD, PUM2, SPMIP9, KCNJ3, PASK, NRXN1, TCF7L1, SGO2, QTMAN, DNAJC27, PRR21, FN1, PDE11A, CACNB4, DPP4, ANKRD44, PDK1, SLC67A2, SULT6B1, IMP4, ZDBF2, PAIP2B, HSPE1, TSPYL6, CXCR2, USP34, POTEE, CCT7, CD28, ZSWIM2, DEMA1, FMNL2, RPL31, EFHD1, CRYBA2, WNT6, PLEKHB2, GTF2A1L, TEKT4, RALB, GCG, CFLAR, NPAS2, PLGLB2, NCOA1, INO80D, RBKS, ANKAR, WDR75, RAB17, TXNDC9, CHST10, RSAD2, SLC20A1, GALNT5, STK17B, ATF2, XRCC5, ERLEC1, HADHB, OTOF, IDH1, MREG, SPOPL, DAW1, RAPH1, PIKFYVE, DOK1, KCNE4, INHBB, NCK2, NBAS, LRATD1, UCN, FRZB, SSB, CRACDL, SLC16A14, RGPD2, RNASEH1, INPP1, CRYGA, CTLA4, BOLL, FASTKD1, CTDSP1, CDK15, GRB14, STK11IP, IAH1, SLC5A7, CAVIN2, C1QL2, ETAA1, LNPK, RNF149, UBE2E3, SNRNP200, NCKAP5, KHK, GFPT1, RBM45, PPM1G, CPS1, GYPC, CASP8, IL36R, CD207, XDH, BBS5, GCA, TTC27, MBD5, BMPR2, MBOAT2, HYCC2, MSH2, HOXD11, KCNF1, FAP, KCNIP3, GPR45, ANKRD23, CD302, THSD7B, IL38, ASTL, SH3RF3, PRKCE, SOS1, NCAPH, REEP1, CAPN14, SANBR, INPP5D, ROCK2, IRS1, HOXD4, CWC22, LCLAT1, FBXO11, OTOS, METTL5, CNPPD1, NUCLEOLIN, TPO, CFC1B, GPN1, SAP130, PMS1, KCNS3, TTLL4, XPO1, AGPS, VAX2, ARL5A, EFEMP1, FAM110C, SCRN3, RPIA, SOCS5, REV1, EIF5B, UBR3, ALK, LRPPRC, D2HGDH, SMYD1, SPR, MYL1, ZEB2, ING5, GPBAR1, CATIP, PTH2R, IL1A, POLR2D, NYAP2, LIMS3, CCDC74B, STK39, ACTR2, ARL4C, GORASP2, PTMA, NEU4, NLRC4, ITGB1BP1, ZNF385B, INSIG2, DHRS9, RMDN2, COL4A3, TIGD1, CCDC150, SFT2D3, COBLL1, C2orf15, DRC11, DARS1, GAREM2, AGAP1, CDKL4, SH3BP4, STK16, RANBP2, ZNF512, NOTO, NOSTRIN, REG3A, DPYSL5, ATG9A, LRRTM1, CYP27C1, KLHL41, COL6A3, CCT4, TMEM178A, SERPINE2, PLA2R1, RFX8, ABCB11, GPR55, ALLC, STARD7, PRKRA, MTLN, GEN1, TFPI, CRYGD, MTX2, LIMS2, SP140L, IFIH1, SLC4A1AP, C2orf68, FOXN2, CCDC141, MRPL35, LYPD6, GBX2, FBXO41, STAM2, MDH1B, ITSN2, UBXN2A, LMAN2L, ITM2C, INHA, SOX11, VMA22, VSNL1, HK2, C2orf72, IL1RN, TANC1, ALMS1, LIMS1, PGAP1, ANKMY1, GREB1, SNRPG, STON1-GTF2A1L, WBP1, MZT2A, TOGARAM2, PXDN, CYBRD1, DCAF17, ATG16L1, CD8B, DES, MTIF2, SLC9A4, TMEM127, NOL10, FSHR, REG1B, EN1, CIRSR, ST6GAL2, CHMP3, HTR2B, GPATCH11, PCYOX1, QPCT, RNF103-CHMP3, MRPL44, C2orf76, TCF23, CFC1, ADGRF3, RHOB, ZC3H8, MDH1, MOB4, RNF144A, EIF2AK3, MRPS5, MYO7B, MRPL33, MSH6, RMND5A, CNNM3, SEMA4F, ADD2, CFAP210, CREB1, APOB, PRLH, GPD2, HS6ST1, VPS54, GPC1, ZNF804A, ECRG4, LYPD6B, MAT2A, PARD3B, FARSB, TRABD2A, KRCC1, MFSD6, GPR75, NUP35, FOXD4L1, DTYMK, PHOSPHO2, SOWAHC, UBE2F, GALNT3, IL36G, RFTN2, TMEM163, ZC3H15, ABCG5, FIGLA, PPP1R21, TLX2, ALPI, CGREF1, FAM124B, ANKRD53, CKAP2L, ERCC3, EXOC6B, MAP4K4, RAB10, KRTCAP3, PKDCC, LRRTM4, CNGA3, ARHGAP25, FIGN, TNP1, HS1BP3, CENPA, GALM, CLASP1, PHOSPHO2-KLHL23, SRSF7, TNS1, POLE4, USP37, ATP6V1C2, TFCP2L1, PPP3R1, BABAM2, ZC3H6, SPATA3, SNTG2, GCKR, THADA, RPS7, GTF3C2, ALS2, DUSP19, RPS27A, SIX3, COA5, SLC9A2, SUPT7L, NPPC, SPHKAP, NPHP1, CERS6, CARF, C2orf81, LGALSL, MARS2, NIF3L1, BCL11A, TAF1B, RAD51AP2, RPL37A, ASB3, CLHC1, TEX261, COPS9, AFTPH, IL1R2, UGT1A4, TMBIM1, VAMP5, PDCL3, MEMO1, HOXD8, NABP1, SLC66A3, GNLY, REL, TMEM18, E2F6, CDK5R2, NOP58, CPSF3, USP39, POU3F3, MFF, IL33R, OSGEPL1, DQX1, HDLBP, SUCLG1, ASPRV1, CTNNA2, TUBA4B, TUBA3E, GPAT2, THUMPD2, KDM3A, DPY30, AAMP, EEF1B2, EHD3, GAD1, GPR39, TGFA, AOX1, KANSL1L, SLC35F6, DBI, NFE2L2, SLC1A4, ACTR3, EPB41L5, TRMT61B, RETREG2, LOXL3, SERTAD2, FEZ2, FAM161A, FBXO48, CFAP221, RND3, ZNF514, NRBP1, ITGA6, SIX2, IL36RN, TMEM214, COL4A4, HSPE1-MOB4, ASB1, KCNK12, TTC7A, ARHGAP15, UNC80, SPDYA, ALPG, TRPM8, BOLA3, MMADHC, CRIPT, SNX17, MORN2, TSGA10, ECEL1, SGPP2, DHX57, ADCY3, MSGN1, DNMT3A, ACSL3, PPP1R1C, HOXD1, EVA1A, PAX3, LRRFIP1, EDAR, HSPD1, DNAJB2, FTCDNL1, PNO1, RNF25, SELENOI, KIDINS220, IHH, GPR148, FLACC1, GLS, ERMN, LYPD1, KCTD18, TGFBRAP1, SLC23A3, ACTG2, ITPRID2, ATP6V1E2, RNF103, CCL20, CHPF, PELI1, LONRF2, MEIS1, GLI2, FOSL2, ACP1, UGT1A3, ZFP36L2, EVX2, BCL2L11, SFXN5, WIPF1, ACADL, ST3GAL5, CASP10, DNPEP, CDC42EP3, KLHL23, WDCP, NAT8, SLC5A6, ORMDL1, UGT1A10, CAPN13, CCNYL1, PRR30, ITPRIPL1, SLC4A3, ARL6IP6, POTEF, MRPL19, TLK1, NT5C1B-RDH14, IMMT, FANCL, RTKN, ANXA4, DOCK10, SULT1C4, RBMS1, PSD4, ITGAV, DNAJC5G, LYG2, CCDC121, DUSP11, TMSB10, PDE6D, DIS3L2, METAP1D, PPP1CB, LRP1B, EPCAM, LRP2, REG3G, COPS7B, KCNK3, TMEM185B, CRIM1, TTC32, LYG1, POLR1A, CYP26B1, RGPD6, NEB, COQ10B, CHRNG, ANO7, RBM43, KANSL3, NMS, GEMIN6, DDX1, CHRND, MZT2B, PPIL3, CALCRL, PEX13, RAPGEF4, GCC2, SPC25, ZNF2, CCDC148, TACR1, DNAAF10, ANKRD36B, AQP12A, TSN, DYNC1I2, UGGT1, FBXO36, RETSAT, ODC1, GALNT13, NMI, BAZ2B, ORC4, PROM2, UGP2, ITGB6, CEBPZ, PTCD3, RAMP1, IL18R1, ICA1L, STRN, DNER, LANCL1, MAP3K19, MYT1L, TSLIG3A, ATG4B, HOXD3, CNRIP1, COL3A1, LTBP1, PTPRN, B3GALT1, SH3YL1, KLHL30, FHL2, FAM171B, C2orf78, STK25, SPAG16, HNRNPA3, NR4A2, MRPL30, TTN, CLIP4, MYCN, GMPPA, INPP4A, CAPG, OXER1, TMEM169, PAPOLG, CXCR1, PTPN4, UGT1A9, GTF3C3, ANKRD36, NDUFB3, RUFY4, RNF181, APLF, COLEC11, ABCA12, RGPD5, ADRA2B, SPRED2, PIGF, ATOH8, FNDC4, HNRNPLL, ARMC9, SRBD1, RIF1, FZD5, SLC39A10, DNAH7, MFSD2B, PTPN18, SCN2A, CFAP36, NMUR1, OR6B2, SEMA4C, ATL2, SLC8A1, HOXD10, GPR155, FZD7, TMEM37, UGT1A6, C2orf66, COL5A2, IKZF2, DDX18, RRM2, AGXT, SRD5A2, SMPD4, TMEM87B, MRPL53, SUMO1, ANTXR1, MAP4K3, MYO3B, UPP2, NGEF, MOGAT1, EMILIN1, ACTR1B, ADAM23, KIF5C, ZAP70, DTNB, NCKAP1, C2orf80, PCBP1, VWC2L, UGT1A7, PPP1R7, PDIA6, CAMKMT, ABCB6, SLC30A6, BMP10, HEATR5B, EML6, WDPCP, SLC38A11, SLC4A5, FASTKD2, GGCX, ACVR1, RAB11FIP5, METTL8, UNC50, ATIC, HAT1, M1AP, RAB1A, CIMIP5, LHCGR, HJURP, MPP4, SF3B6, MCEE, ELMOD3, SF3B1, RESP18, SAG, LY75-CD302, HAAO, DNAJC10, YIPF4, CRYGC, SP110, DYTN, FAM228A, MRPS9, STPG4, ACKR3, RDH14, RHOQ, WDR33, CNNM4, TUBA3D, FAHD2A, METTL21A, GCFC2, CCNT2, CNOT9, NAGK, ATAD2B, STAMBP, TRIP12, GKN1, ANKRD39, CYP20A1, ABCG8, SP100, GPR35, TET3, MARCO, CATSPERT, IGFBP2, VIT, PNKD, RNPEPL1, EIF2AK2, GDF7, SFTPB, MAP2, EGR4, ILKAP, SCLY, KLF7, FAM178B, TIMCC, AP1S3, WDR35, MAP3K20, SPAST, CERKL, CCDC74A, IL36A, BIN1, LAPTM4A, GPR75-ASB3, MCFD2, CHRNA1, HIBCH, SLC30A3, OBSL1, ORC2, GPR17, TRIM43, DYNC2LI1, RASGRP3, DLX1, ABHD1, CAB39, IFT172, BIRC6, POMC, OR6B3, MTA3, SLC19A3, FSIP2, GLB1L, CYP1B1, MSTN, NEMP2, EIPR1, RGPD4, CEP68, CXCR4, ADAM17, PNPT1, SATB2, PLEKHH2, KCMF1, EML4, INO80B, GMCL1, ZNF638, PLEKHM3, LPIN1, COPS8, OLA1, PLCL1, WDSUB1, RBM44, NHEJ1, HECW2, CENPO, CFAP65, FKBP7, TRIB2, PPP4R3B, POLR1B, PJVK, MGAT4A, TWIST2, KYNU, MYO1B, HADHA, MITD1, GAL3ST2, NDUFA10, AFF3, EHBP1, KCNH7, CHCHD5, TRAK2, ARPC2, PSMD14, ACVR1C, ICOS, HDAC4, HOXD13, MCM6, AGFG1, MPHOSPH10, IL36B, NXPH2, CMPK2, ACVR2A, MGAT5, SPATA31H1, CPO, CCDC85A, IL1B, CDCA7, CIMIP6, HNMT, NBEAL1, DUSP2, LDAH, UGT1A5, COX7A2L, USP40, EMX1, SCN1A, SNED1, VIL1, PSMD1, PRSS56, CLK1, SLC3A1, CCDC142, NFU1, WDR43, SMARCAL1, MALL, HES6, OSBPL6, PROC, MATN3, ASNSD1, CNOT11, NEUROD1, THAP4, KLF11, TPRKB, TTC21B, ANAPC1, SP140, RPRM, TRAPPC12, CCDC88A, ACYP2, VRK2, IL37, SCN9A, SNRNP27, PUS10, PSME4, BZW1, AAK1, AKAP19, PLB1, XIRP2, DGKD, MLPH, REG1A, STRADB, TMEM177, PREB, RPE, CLEC4F, PDCD1, C2orf42, MXD1, TMEM237, HPCAL1, SP9, LCT, RAB3GAP1, EFR3B, ZNF142, CNTNAP5, FAM168B, ACMSD, UGT1A8, TMEFF2, TM4SF20, ASAP2, FOXI3, NIFK, WNT10A, C1D, OTX1, VWA3B, KIF3C, IFT70A, PROKR1, CMKLR2, HOXD12, HOXD9, PCARE, CHAC2, CYTIP, ATP5MC3, FAHD2B, FKBP1B, PTRHD1, SLC4A10, FBLN7, TMEM17, TMEM150A, FEV, ZNF513, NRP2, RABL2A, RAB6D, MAPRE3, GALNT14, GIGYF2, CIAO1, IL1R1, AUP1, AGBL5, MOGS, CYP27A1, PER2, NDUFAF7, HTRA2, AMMECR1L, ASXL2, RGPD1, TNFAIP6, BUB1, PPM1B, ATRAID, RGPD8, SLC11A1, ZRANB3, PID1, SLC35F5, ESPNL, CRYGB, SLC25A12, WDR12, C2orf69, SCTR, R3HDM1, TUBA4A, TMEM198, IL18RAP, SP5, CIB4, ALKAL2, LY75, ANKRD30BL, ERBB4, CREG2

Column: 41467_2022_34523_MOESM11_ESM.xlsx-Primaries_del_genes_conf_90-11q23_1
Caption: by tumor type (Fig. 2c, d; Supplementary Figs. 4f, g and 5a–d; Supplementary Data **9**)  Dataset 9
Genes (1024): MICAL2, HSD17B12, IGHMBP2, LYVE1, TMEM135, TRIM49D2, ZNF202, SLC39A13, ABCC8, TMEM45B, OR5AR1, PRMT3, CPT1A, TRMT112, HSPB2, CD59, POU2AF2, COPB1, OR8H3, MMP8, NXF1, SF3B2, TSGA10IP, OR8J3, PRCP, SLC6A5, JRKL, ME3, TMEM123, SBF2, GAL3ST3, OSBP, QSER1, GANAB, DRAP1, CDCA5, OR10G7, TTC9C, ARHGAP32, FNBP4, NTM, BIRC2, CASP4, TRPC6, CASP1, UEVLD, HARBI1, CEP295, CASP5, PCSK7, OR4C45, FUT4, CCND1, NELL1, OR5D18, SMTNL1, PPP6R3, NRIP3, MPZL3, PAK1, KCNJ5, PLAAT3, ALKBH8, OR4C46, FLI1, BAD, TIMM10, ACTN3, OR4A47, CBL, RPS25, HMBS, SAA1, RNF214, SAA2-SAA4, PICALM, UCP2, CALCA, ASRGL1, MS4A12, C1QTNF5, KMT5B, TIMM8B, GPR137, FOLH1, TMEM223, OR4D5, TMPRSS4, OTUB1, IL18BP, EFEMP2, HTR3B, JHY, MS4A1, CD44, RNASEH2C, KCNJ11, PCNX3, AMPD3, PDE2A, MAML2, OR8U3, PLET1, YIF1A, RELT, AHNAK, OR5A2, OR10G4, OR5B2, CD248, MS4A13, RNF169, ZNHIT2, CCDC73, PATE3, RAG2, CFL1, MS4A15, CSKMT, TCP11L1, GLYATL2, STIP1, OVOL1, C11orf16, CLMP, THRSP, DHCR7, OR8I2, FOXR1, FXYD6-FXYD2, TMX2, SDHAF2, EMSY, E2F8, SPATA19, MMP27, ETS1, JAM3, C11orf58, MYOD1, NEU3, SLC25A45, PTPRJ, EXT2, RBM4, GLB1L3, ROBO4, CCS, LRP5, NUDT8, CPSF7, PHLDB1, OOSP2, PSMA1, FEZ1, SLC17A6, POU2AF3, SPA17, HINFP, B3GNT6, COX8A, EEF1G, GDPD4, KRTAP5-9, AAMDC, TRIM29, GUCY1A2, MPPED2, OR8G1, VSIG2, SERPINH1, MYRF, CCDC88B, FXYD2, EED, SELENOH, LIPT2, PC, ANGPTL5, ADAMTS8, OR2AT4, SYT12, KDM2A, LDHA, DEFB108B, NAALADL1, LGR4, USP35, VEGFB, UQCC3, ESAM, OR5M9, FAR1, SLC3A2, ACP2, TPCN2, CFAP68, TMEM134, SLC22A8, B3GAT1, PAMR1, MRPL21, OR4B1, CREB3L1, SESN3, IGSF22, SIPA1, GRIK4, SLC22A25, NHERF4, MRPL49, PKNOX2, LMO2, INSC, KCNK7, BARX2, UCP3, TSG101, ZDHHC13, TESMIN, OR8D4, PATE4, SLC22A24, TPH1, TRIM51, NDUFC2-KCTD14, RBM7, PDE3B, KAT5, ZNRD2, DDB1, CEP126, INTS4, BBOX1, ARL14EP, TMEM25, OAF, ADM, CTSW, TEX12, NKAPD1, CEP57, APOC3, OR5T2, WEE1, API5, SLC37A2, SLC36A4, OR9G4, GTF2H1, ZNF143, SLCO2B1, DDI1, COA4, UBE2L6, MS4A6A, CWC15, TBC1D10C, CCDC86, POLD4, BLID, MTA2, DDX6, KDM4D, ARL2, FAM111A, RASSF10, FAM180B, SIK2, OR5AN1, NPAS4, NCAM1, TRPT1, ZBTB44, SLN, MS4A7, NAALAD2, PIK3C2A, SRPRA, UBXN1, PELI3, SIDT2, PACS1, SAC3D1, CFAP300, VWA5A, OR5M10, OR4D11, PLAAT5, CSRP3, OR8B3, MCAM, DNAJC24, UBE4A, BIRC3, PTS, OR10G9, GALNT18, F2, NDUFV1, LRRC32, STX5, OR4C3, LAYN, SERPING1, ATG16L2, MUC15, NCAPD3, ZP1, DPP3, MAPK8IP1, OR5D13, C11orf65, RPUSD4, OR5B3, TBCEL, KBTBD4, SNX32, RAB3IL1, CCDC89, RNF26, KRTAP5-8, TMEM216, IMMP1L, FDXACB1, CCDC85B, RPS3, SLC43A3, C11orf24, OR8H1, SNX19, TMPRSS5, RDX, SLC15A3, NOX4, SCGB2A1, THAP12, ACCS, ABTB2, MARK2, MS4A5, FOXRED1, INCENP, PAX6, BTBD10, ACCSL, NDUFS3, SPTY2D1, TMEM9B, FCHSD2, RAB38, PTPN5, C2CD3, HEPN1, RTN4RL2, GRM5, ROM1, CDC42EP2, ANO1, DLG2, OR5AP2, LUZP2, TP53AIP1, KCNJ1, NAV2, OR10G8, CREBZF, RAB30, USP2, GPHA2, EIF4G2, BMAL1, OR4A15, DDX10, FADS1, HYOU1, SYT13, EIF3M, CCDC87, NXPE1, C11orf68, CSNK2A3, OR8D2, BUD13, CD3E, OR9G9, KLC2, OR8B8, CRTAM, BSCL2, KLHL35, OR5T1, DDB2, MTNR1B, FSHB, OR5L2, OR5J2, APLP2, ANO3, MAP4K2, FJX1, FIBIN, ZW10, ALDH3B1, TREH, TEAD1, CTR9, ARHGAP1, WT1, HYLS1, MAJIN, CHRM4, THY1, RSF1, APLNR, CD6, TAGLN, PTPMT1, MRGPRX2, ARFGAP2, KCTD14, RELA, FXYD6, PEX16, PRDX5, MSANTD4, CHEK1, SPTBN2, ATG2A, ST3GAL4, ZC3H12C, OR8G5, NLRX1, FRMD8, CRYAB, OR4S2, DEUP1, GRIA4, CAT, OR8K3, PPME1, CYB561A3, POLA2, CDK2AP2, RCN1, AASDHPPT, ACY3, STARD10, KIAA1549L, FYRD1, HEPACAM, TYR, CSTF3, SLC35F2, CKAP5, SLC43A1, LAMTOR1, APIP, SIRAL1, NR1H3, RTN3, FGF3, SIK3, ARAP1, ANKRD42, TRIM64B, AGBL2, CARD16, CDON, ZBTB3, OR8K5, NFRKB, C11orf52, TRAPPC4, USH1C, KRTAP5-10, DGAT2, METTL15, PATE2, FAM76B, SCGB2A2, PGA4, PTH, ALG8, DDX25, ADAMTS15, ARHGAP20, FOSL1, TMEM138, FDX1, TMEM86A, BATF2, PRG3, TRIM44, TECTA, DAGLA, SCGB1D4, FREY1, MACROD1, RBM14, FBXO3, AIP, DRC12, BRMS1, CUL5, MS4A3, NXPE2, OR5M8, HIPK3, GAS2, OR5M3, ELMOD1, BCL9L, CATSPER1, GLYAT, CEP164, TSPAN18, KRTAP5-7, CHORDC1, TCN1, INTS5, MRGPRX3, TMPRSS13, DPF2, ARHGAP42, P2RX3, OR4C15, SC5D, BEST1, EHF, IL10RA, SDHD, INPPL1, SLC1A2, AQP11, OR1S2, TCIRG1, RAD9A, MTCH2, PTPRCAP, RPS13, TBX10, LRP4, SSH3, FADS2, OR8U8, FOLR1, SLC22A9, AKIP1, CABP2, TRAF6, KCTD21, CCDC82, CDC42BPG, OR8H2, CCDC90B, ATL3, HIKESHI, OR4C6, TMEM126A, NUCB2, MRE11, GAB2, MRPL11, PGA5, NDUFC2, FZD4, ZNF408, EHBP1L1, PHOX2A, MS4A8, HPS5, TMEM225, OR5B21, PDGFD, OR4A16, CTSF, DSCAML1, POLR2G, LIN7C, P2RY6, CALCB, DENND5A, IFT46, IRAG1, ACAD8, ASCL3, SLC35C1, PLCB3, DKK3, DBX1, FTH1, BCO2, NCR3LG1, CCDC83, C11orf71, FLRT1, MED19, IZUMO1R, SMCO4, SWAP70, TM7SF2, SLC5A12, WNT11, FAM181B, TTC36, OR4D6, OR5L1, RNF141, MSANTD2, ABCG4, OR9Q1, ENDOD1, REXO2, WDR74, CD82, PTGDR2, ZFTA, DYNC2H1, NUMA1, TIGD3, CASP12, SPINDOC, SAAL1, FOLR2, SLC29A2, LTO1, CNIH2, MRGPRF, OR5F1, HEPHL1, SPON1, TMEM41B, FIBP, OR4C12, NECTIN1, NAA40, OR1S1, USP47, FANCF, PLEKHA7, MTMR2, MFRP, IPO7, MUS81, XRRA1, PRDM10, OR4D10, SYTL2, POLD3, CHKA, THYN1, MRPL16, MS4A10, TAF6L, ELF5, OR4A5, MDK, BACE1, BTBD18, SLC22A12, TLCD5, FAM89B, MMP7, ALX4, ACER3, CABP4, MPZL2, UBASH3B, TMEM258, LRTOMT, SYT7, OR10V1, ANKK1, EXPH5, NRGN, RAPSN, KBTBD3, RCOR2, BSX, AMBRA1, BANF1, OR5AS1, VPS26B, SLC22A11, OR6M1, OR8B12, CLPB, TTC17, BBS1, RRAS2, C1QTNF4, OR4C11, OR9I1, ACRV1, SRSF8, OR5AK2, SCYL1, PLAAT2, SPI1, TIRAP, STX3, MAP6, COMMD9, UBTFL1, ST14, SLC37A4, SLC22A6, SCN2B, PGR, SLC22A10, ZDHHC24, PPFIA1, UNC93B1, CCDC81, RAG1, CST6, PATL1, PAFAH1B2, CSTPP1, MYEOV, ALDH3B2, CLDN25, FAU, CNTF, CNTN5, RAB1B, ARHGEF12, OR5M11, DLAT, SPCS2, OR5W2, RASGRP2, OR8D1, SNX15, BTG4, DRD2, TUT1, ANO5, ALG9, OR10W1, ALKBH3, GSTP1, SART1, CARD18, LRRN4CL, SORL1, APOA1, CELF1, SOX6, OMP, MAP3K11, MMP10, EIF1AD, ARRB1, DCPS, TMEM126B, RHOD, DTX4, SCN4B, SCGB1A1, PRRG4, BDNF, KCNC1, TMEM109, OR4D9, CCDC34, HTR3A, ANAPC15, OR4C16, CYP2R1, NARS2, LRFN4, TRIM64, HSPA8, IFTAP, EI24, GDPD5, OR10S1, ANKRD13D, FAT3, PRDM11, TAF1D, MMP20, P2RY2, GLB1L2, PLEKHB1, OR4X1, RPS6KB2, FADD, POU2AF1, CADM1, PITPNM1, PAAF1, SF1, FOLR3, POU2F3, GLYATL1, MED17, LDHAL6A, DPAGT1, APOA5, MMP12, CD3G, SPDYC, LRRC55, OR5D14, GNG3, OR6Q1, TMEM179B, SCGB1D2, OR5M1, TOP6BL, B3GAT3, USP28, RBM14-RBM4, PATE1, MEN1, CD5, MADD, LGALS12, OR8K1, OR4P4, CATSPERZ, RAB6A, CLCF1, OR5T3, DEPDC7, PPP2R1B, MMP13, ZBTB16, NPAT, TKFC, SVIP, MOGAT2, ARCN1, TENM4, SCUBE2, ANKRD49, LRRC10B, OR6X1, POGLUT3, MMP1, PARVA, C11orf87, MYBPC3, KCNE3, FKBP2, C11orf91, CARNS1, H2AX, NUDT22, SAXO4, PDHX, RPS6KA4, CHRDL2, VSTM5, FADS3, MMP3, FGF4, OPCML, KIRREL3, TRIM48, OR8B4, GRAMD1B, NNMT, FAM168A, PPP1CA, C11orf86, CTTN, VWCE, VPS37C, KRTAP5-11, OR9G1, CWF19L2, OR5D16, NADSYN1, OR8U1, FEN1, GPR83, RIN1, ZFPL1, KMT2A, PSMC3, TRIM64C, CLP1, NDUFS8, PRSS23, LDLRAD3, DCUN1D5, CAPN5, AMOTL1, OR5B12, KCNK4, DIXDC1, HOATZ, MS4A2, P4HA3, TTC12, OR6T1, ESRRA, ARHGEF17, ATP5MG, DGKZ, VPS11, HTATIP2, IL18, CNOT12, CXCR5, MYO7A, PCF11, MRGPRD, SSRP1, MRPL48, ATG13, CAPN1, CLNS1A, OR10Q1, SAA4, ZBED5, CHST1, RNF121, UPK2, DDIAS, CD3D, PRR5L, ACAT1, EHD1, PLAAT4, APOA4, TMEM151A, ZPR1, GAL, NRXN2, CORO1B, PRG2, OR10AG1, RAB39A, YAP1, NUP160, PPP2R5B, UVRAG, SIAE, ATM, TRIM77, PIH1D2, KIF18A, OR5I1, SCN3B, NAT10, DCDC1, NXPE4, FAM111B, OR5B17, PACSIN3, PIWIL4, STT3A, MS4A6E, PGA3, IGSF9B, PPP1R14B, SCGB1D1, LRRC4C, RBM4B, LARGE2, MS4A14, FGF19, OR9Q2, DNAJC4, CENATAC, TMEM218, MPEG1, SYVN1, CAPRIN1, FERMT3, TRIM49, CHRM1, ZDHHC5, OR8A1, KCNA4, DNAJB13, JAML, OR4C13, PGM2L1, KDM4E, LTBP3, LDHC, YPEL4, OR8B2, C11orf96, LPXN, MS4A4A, C2CD2L, SAA2, OR4S1, HNRNPUL2, CTNND1, ROBO3, GRK2, PANX3, PUS3, SERGEF, TSKU, ELP4, PANX1, TP53I11, PRPF19, OR8J1, PHF21A, BKGD, GPR152, ZFP91, CRY2, RCE1, EML3, PYGM, CTSC, CCDC15, MRGPRX4, MRGPRX1, TMEM132A, OR5A1, SHANK2, OR4X2

Column: 41467_2022_34523_MOESM11_ESM.xlsx-Primaries_del_genes_conf_90-12p13_2
Caption: by tumor type (Fig. 2c, d; Supplementary Figs. 4f, g and 5a–d; Supplementary Data **9**)  Dataset 9
Genes (6): TAS2R42, PRB4, TAS2R43, TAS2R46, TAS2R30, PRB3

Column: 41467_2022_34523_MOESM11_ESM.xlsx-Primaries_del_genes_conf_90-19p12
Caption: by tumor type (Fig. 2c, d; Supplementary Figs. 4f, g and 5a–d; Supplementary Data **9**)  Dataset 9
Genes (17): UQCRFS1, ZNF91, ZNF492, ZNF729, ZNF254, ZNF676, ZNF675, ZNF681, ZNF724, ZNF257, ZNF98, ZNF100, ZNF99, ZNF43, RPSA2, ZNF726, ZNF208

Column: 41467_2022_34523_MOESM11_ESM.xlsx-Primaries_del_genes_conf_90-20q11_22
Caption: by tumor type (Fig. 2c, d; Supplementary Figs. 4f, g and 5a–d; Supplementary Data **9**)  Dataset 9
Genes (82): EIF6, CNBD2, CTNNBL1, KIAA1755, PXMP4, RPN2, NCOA6, GSS, SACK1C, SLA2, DYNLRB1, DLGAP4, CPNE1, EPB41L1, UQCC1, SNTA1, E2F1, TGM2, ADIG, EDEM2, CBFA2T2, GHRH, RALY, ERGIC3, SAMHD1, GGT7, ITCH, DHX35, GDF5, VSTM2L, PHF20, CHMP4B, PPP1R16B, MAP1LC3A, SLC32A1, RAB5IF, AAR2, C20orf173, MROH8, ACSS2, BPIFB1, SPAG4, BPI, PIGU, RBM12, TRPC4AP, ROMO1, TLDC2, RBL1, RALGAPB, TGIF2, C20orf144, EIF2S2, ZNF341, PROCR, SRC, NNAT, RBM39, NECAB3, CDK5RAP1, ASIP, CEP250, TTI1, DSN1, MANBAL, NDRG3, ARHGAP40, MYL9, MTCL2, MYH7B, AHCY, MAFB, TP53INP2, LBP, BLCAP, NFS1, ACTL10, SCAND1, SACK1D, MMP24, ACTR5, RPRD1B

Column: 41467_2022_34523_MOESM11_ESM.xlsx-Primaries_del_genes_conf_90-19p13_2
Caption: by tumor type (Fig. 2c, d; Supplementary Figs. 4f, g and 5a–d; Supplementary Data **9**)  Dataset 9
Genes (8): OR7G2, OR1M1, OR7G1, ZNF558, MUC16, OR7G3, OR2Z1, MBD3L1

Column: 41467_2022_34523_MOESM11_ESM.xlsx-Recurrence_amp_genes_conf_90-8q24_22
Caption: by tumor type (Fig. 2c, d; Supplementary Figs. 4f, g and 5a–d; Supplementary Data **9**)  Dataset 9
Genes (38): FER1L6, NDUFB9, KHDRBS3, RNF139, ADCY8, ST3GAL1, TMEM65, PHF20L1, ZNF572, ASAP1, WASHC5, NDRG1, GSDMC, TYW2, KCNQ3, CYRIB, FAM91A1, TG, TMEM71, DNAAF11, MTSS1, CCN4, POU5F1B, TATDN1, EFR3A, NTAQ1, TRIB1, SQLE, NSMCE2, KLHL38, HHLA1, SLA, ANXA13, ZFAT, MYC, FBXO32, OC90, LRATD2
